Gene lists read by software from the paper's tables and supplementary files (Rummagene). Names were converted to human gene symbols, whatever the organism studied; row order is not kept.

Genes (10): LTBP4, OGN, DSP, DCN, COL3A1, PRELP, COL1A2, FN1, COL1A1, LUM
Column: bioengineering-11-00953.nxml-Table_3-Annotated_Gene

Genes (10): THBS1, DSP, LTBP4, TGFBI, FBN1, ABI3BP, FN1, NID1, TNXB, CRISPLD2
Column: bioengineering-11-00953.nxml-Table_4-Annotated_Gene

Genes (10): COL7A1, COL6A3, COL5A1, COL1A2, COL6A1, COL5A2, COL1A1, COL3A1, COL17A1, COL2A1
Column: bioengineering-11-00953.nxml-Table_5-Annotated_Gene

Genes (10): DCN, HSPG2, OGN, ASPN, PRELP, PRG2, VCAN, LUM, OMD, BGN
Column: bioengineering-11-00953.nxml-Table_6-Annotated_Gene

Genes (10): PLOD3, CTSB, A2ML1, SERPINH1, PLOD1, SERPINB2, PLG, F13A1, CTSD, P4HA1
Column: bioengineering-11-00953.nxml-Table_7-Annotated_Gene

Paper: PMC11504399
